Paper: PMC10205730
Gene lists read by software from the paper's tables and supplementary files (Rummagene). Names were converted to human gene symbols, whatever the organism studied; row order is not kept.

Column: 41467_2023_38707_MOESM12_ESM.xlsx-Sup_Fig7-Unnamed_15
Genes (6): APOE, JUP, LPA, PC, PCSK7, SLC7A7
